Paper: PMC11630077
Gene lists read by software from the paper's tables and supplementary files (Rummagene). Names were converted to human gene symbols, whatever the organism studied; row order is not kept.

Column: oeae088.nxml-Table_2-Unnamed_0
Genes (29): ACOX1, ANGPTL3, CCL15, CD14, CD59, CHI3L1, COL18A1, CST3, CSTB, CTSB, ENTPD6, FUCA1, GDF15, IGFBP1, IGFBP7, IL2RA, LBP, MMP7, MSMB, PAG1, PGLYRP1, PRTN3, PTGDS, REG1A, REG1B, REG3A, TFF3, TGFBR3, TNC

Column: oeae088_supplementary_data.docx-4-Unnamed_0
Genes (367): ACAN, ACE2, ACOX1, ACP5, ACTA2, ACY1, ADA2, ADAM15, ADAMTS13, ADAMTS16, ADGRE5, ADGRG2, ADH4, AGXT, AHCY, AK1, AKR1C4, ALCAM, AMY2A, AMY2B, ANG, ANGPTL1, ANGPTL3, ANPEP, ANXA4, AOC3, APLP1, APOM, ART3, AXL, AZU1, BAG6, BLMH, BMP6, BOC, BPIFB1, C1QTNF1, C2, CA1, CA13, CA3, CA4, CA5A, CANT1, CASP3, CBLIF, CCDC80, CCL14, CCL15, CCL16, CCL18, CCL27, CCL5, CCN3, CD14, CD163, CD209, CD2AP, CD46, CD55, CD59, CD69, CD93, CDH1, CDH17, CDH2, CDH5, CDH6, CDHR5, CEACAM8, CEBPB, CELA3A, CEP43, CES1, CGREF1, CHEK2, CHI3L1, CHIT1, CHL1, CHRDL2, CLC, CLEC1A, CLEC5A, CLTA, CLUL1, CNDP1, CNPY2, CNST, CNTN1, COL18A1, COL1A1, COL4A1, COL6A3, COMP, COMT, CORO1A, CPA1, CPB1, CR2, CRHR1, CRTAC1, CRX, CST3, CST6, CSTB, CTF1, CTSB, CTSD, CTSH, CTSL, CTSZ, CXCL16, CXCL5, CXCL8, DCN, DCTPP1, DDC, DIABLO, DKK3, DLK1, DNAJB8, DOK2, DPP4, DPP7, DPT, DUOX2, EDIL3, EFEMP1, EGFR, EIF4EBP1, ENG, ENPP2, ENTPD5, ENTPD6, EPHB4, EPHX2, ESAM, F7, F9, FABP2, FABP4, FABP6, FADD, FAM3C, FAP, FAS, FBP1, FCGR2A, FCGR3B, FCN2, FCRL1, FETUB, FUCA1, GAS6, GDF15, GDF2, GGH, GH1, GHRL, GLO1, GLRX, GP1BA, GP2, GPNMB, GPR37, GRAP2, GRK5, GSTA1, GUSB, GYS1, GZMH, HEBP1, HK2, HMOX1, HNRNPK, HSPB1, HSPG2, HYAL1, HYOU1, ICAM1, ICAM2, ICAM3, ICAM5, IGFBP1, IGFBP2, IGFBP3, IGFBP6, IGFBP7, IGFBPL1, IGSF8, IL18BP, IL19, IL2RA, IL33R, IL6, IL6R, IL6ST, IRAG2, ITGB1, ITGB1BP2, ITGB2, ITIH3, KIT, KITLG, KYAT1, LACTB2, LBP, LCN2, LDLR, LEP, LEPR, LGALS1, LGALS3, LILRA5, LILRB1, LILRB2, LILRB5, LPL, LRP11, LTBP2, MARCO, MB, MCAM, MCFD2, MEGF9, MEP1B, MET, MFAP3, MFAP5, MMP7, MNDA, MPHOSPH8, MSMB, MSTN, MTPN, NADK, NCAM1, NECTIN2, NID1, NOTCH1, NOTCH3, NPDC1, NPPB, NPTXR, NRCAM, NRP1, NTRK2, OLR1, OSMR, PAG1, PAM, PCDH17, PCOLCE, PCSK9, PDCD6, PDGFA, PDGFRA, PDGFRB, PEAR1, PGLYRP1, PI3, PILRB, PLA2G1B, PLA2G2A, PLAT, PLIN3, PLPBP, PLTP, PLXNB2, PLXNB3, PM20D1, PON2, PPIB, PPP1R2, PRCP, PRKAR1A, PROC, PRSS2, PRSS27, PRTN3, PTGDS, PTN, PTPRF, PTPRS, QDPR, QPCT, RARRES2, RCOR1, REG1A, REG1B, REG3A, REN, RETN, RNASE3, RNASET2, ROR1, S100A11, S100P, SCARF1, SDC1, SDC4, SELE, SELP, SEMA3F, SEMA7A, SERPINA11, SERPINA12, SERPINB5, SERPINE1, SFTPD, SIGLEC7, SIRPA, SLITRK6, SNAP23, SNX9, SOD1, SORT1, SOST, SPARCL1, SPON2, SPP1, SSC4D, SSC5D, ST6GAL1, STK11, STK4, SUSD1, TCL1B, TCN2, TFF3, TFPI, TFRC, TGFBI, TGFBR3, TGM2, THBD, THBS4, THOP1, THPO, TIA1, TIE1, TIMD4, TIMP1, TINAGL1, TNC, TNF, TNFRSF10C, TNFSF13B, TNNI3, TP53INP1, TSHB, TSLP, TSPAN1, TYMP, TYRO3, UMOD, USP8, VAMP5, VASN, VCAM1, VIM, VSIR, VSTM2L, VWF, WASF1, XG, ZBTB17
